Gene lists read by software from the paper's tables and supplementary files (Rummagene). Names were converted to human gene symbols, whatever the organism studied; row order is not kept.

Genes (1183): SERPINB2 RPN1 HVCN1 ATP2B4 CORO1B GLOD4 DNAJC13 PLAU RPS15A QDPR PRDX5 GNB2 CBR4 TUBA1B CEMIP2 PRR19 PSMA3 AGA NBEAL2 PEX11B POGLUT3 KPNB1 RNASE2 HEXA CD59 ACAA1 HMGB1 IFT25 LGMN FCGR3B LMAN1 CAP1 MYDGF ACOT13 RASA2 SGSH SERPINB4 PTPRO PSMA4 GLA ATP6V0A1 VNN1 VPS26A SEMA4B MNDA LILRB2 GP1BB PLCB2 RNASE3 UPF1 GOT2 LTF PRSS57 SERPINB6 FCAMR LCP1 VCP CD300LF SQOR GNAS MGAM SIGLEC9 FLOT1 ACP3 NME2 UGP2 RAB10 TMED2 CSF3R TF PPIB VSIR DNAJC5 CNDP2 TMX1 HSPB1 ADSS2 S100A10 UBA7 CLEC12A GLB1 LAP3 EIF5A FLII SUCLG1 C3 H1-0 ACP6 METTL9 NFAM1 STAT1 PSMA7 GNG5 ARL6IP5 MMP12 SEC23A FPR1 DIAPH1 CORO1A CYP8B1 WDR44 SKAP2 DEFA4 CFP AZGP1 SLC16A3 DIP2B ATP1A1 S100A9 CD93 GFM1 ACTG1 PRDX6 CTSC TMOD3 S100A7 GALNT2 CLN5 ACSL4 PRKCD ACAP2 RNH1 CR1 RPL10A LYPLA1 ARHGDIB SERPINA1 CST7 PPBP ITGA2B LDHA UQCRC1 HSPA8 ARHGAP1 TUFM VCAN ALDH9A1 DDX17 RAB14 ZYX BPI VIM VDAC2 ABI1 NUDT19 TLR2 ACSL1 CTSD GNA13 PLAC8 CALR NFKB1 H6PD FERMT3 MCEMP1 KCTD12 HSD17B8 AP2A2 PTK2B CSTA KNG1 ETHE1 RAB32 HNRNPD PLEC BIN2 TRAPPC3 H2BC14 TBXAS1 UBA52 CAPZB FTL SSR3 ACTR3 SERPINB9 CD53 LCN2 UBA1 STXBP5 ALPL CSK DPP7 HLA-A ME2 FGA SYPL1 AMPD3 EIF3B AP2B1 GBE1 HLA-DRB1 SRGAP2 PSTPIP1 XRCC6 PACSIN2 ARPC5L UBASH3B DYSF DOCK2 H2BC13 PCMT1 PEBP1 CD55 RAB8B ICAM3 VNN2 FLOT2 ACO2 P2RY13 PGM2 PPP6C RALB DNASE1L1 RTCA ANP32B MOGS RPIA DCD PLIN3 PADI4 APMAP CARS2 TRAPPC6B ALOX5 TMBIM1 IDH3A TNFAIP8 TLN1 TXNDC12 POGLUT1 PDXK MSRA MGAT5 PLCB3 C2CD5 PGD ANXA6 AP2M1 PLAUR FPR2 AURKA TCN1 SLC75A1 RTN4 MIF PADI2 F13A1 CFH CES1 SDHA EPDR1 PSMB10 HBA1 CANX PDCD6IP ACAD8 LILRA3 KYAT3 ACAA2 PLBD2 PLD4 UNC79 CD300A COLGALT1 GNG10 CMPK2 EML2 ACSF3 ACTN1 ISOC2 HLA-C RPS18 HSD17B10 MYH9 PTPRC S100P STX11 ERP44 NHERF1 FOLR3 AOAH YWHAZ GNAI3 GZMH CYB5R3 AHCY RNASE6 PIP4K2A WDFY1 CRLF3 MICAL1 ACADM EIF6 PPP6R2 TYMP TKT HYOU1 ATP6V1B2 CTSB STK26 ADPGK AHCYL1 CCT4 PPP1CC TAOK1 MARK2 EEF2 PRKAG1 NLRC4 NSF MAPK1 GC VASP TM9SF2 DUT HK2 FDPS IVD C19orf38 CBL OXCT1 ACOX3 SRC CORO1C YWHAG GAPDH DCXR TMX3 HSDL2 NIT1 ANXA11 CLEC4D ALDH16A1 RPS21 MME ATP2A3 RARS1 IGFBP7 POLDIP2 ARHGAP26 RP2 SVIL COPB2 SF3B3 NIPSNAP3A SUMF2 TREM1 RDX S100A11 CAPNS1 CS GM2A GABRA1 RAB1A MYH14 STIM1 PDK3 GSTK1 ATP6V1A ARHGAP30 ALDH3B1 PPA2 ACLY GRK2 S100A8 RAB2A CLPP CPVL DEF6 ALDH2 WAS ACOT9 PSMB1 IARS1 ELANE NLRC3 HMGCL GPD1L PDHB TIMP1 S100A12 AARS1 CLIC1 ALDH1A3 HP SCCPDH PSMD3 STING1 PMPCB C1RL ARHGDIA CDC42 PPIA CD33 AKR7A2 NAPA ADGRE3 ECH1 ARHGEF1 ECI1 B4GALT1 ARAP1 AGPS CXCR2 DNAJC3 PDHA1 AK2 FAT3 SH3BGRL3 ALDH6A1 ALDH4A1 DSC1 GSPT1 NPC2 TXNRD1 ATRN LAMP2 VKORC1 DSG1 PRKACA CPPED1 PLCD1 FBXO38 SOD1 APBB1IP HSPA1B GBA1 HPRT1 PARP8 XYLT1 SYNGR2 LPCAT1 LGALS7 TPSB2 SHMT2 SYK PMPCA PLXNC1 TSPAN14 HSP90AA1 WDR1 SLC2A3 HINT3 PRPS1 PLP2 ADD3 ALAD SEMA4A G6PD IBA57 RAB11B VPS26C SH3BP1 ORM2 ANXA7 PDP1 IQGAP2 REEP5 MGAT1 TPM3 CEP250 SCARB2 HCK H1-5 KIFC1 EHD1 TMEM205 ARPC4 IL16 ABR DNAJB11 SCPEP1 DLST RAB5B ERAP1 MANF CP RAB21 PLEKHO2 RAC1 LRPAP1 EPRS1 ATP5PO LILRA5 EIF3F GDI2 LIPA MIX23 CPNE3 PSMA6 SIGLEC5 YWHAQ HBB TXNRD2 RPSA NPTN PRDX1 MLYCD GGH ECHS1 PLOD1 BLVRB HNRNPH2 SIPA1 B2M FLNA VPS16 DOCK11 DYNC1I2 BCAP31 EFHD2 CCT8 CTSG IGF2R ARSA GALC CCT3 ITGAM SRSF1 RPN2 SUCLA2 LAIR1 SCAMP2 VPS26B DIABLO PRG3 GP1BA HDHD3 AMPD2 CDA MYL6 AGTRAP CEACAM1 ARHGAP4 CHIT1 DPEP2 ACAP1 ROCK1 PSMA1 SLK IDS DARS1 LBR SND1 STEAP4 CTSA GNS ERLIN2 ESD C4B XPNPEP1 ERAP2 NUCB1 FBXW11 CD200R1 AAK1 APEH ATP8A1 SNX27 SLC44A2 HSPA6 RAB8A LILRA6 FH CTBS MDH2 BANF1 MANBA MAPK14 HM13 TPP1 PGK1 CANT1 RETN FFAR2 PNP PLD3 ADGRG3 PCK2 ACTC1 CYRIB NT5C2 S100A4 CPOX CAT PDIA4 DDB1 AOC1 HSD17B11 SCP2 TBCD RAB6A ADA2 OSCAR LYN RPL3 BTK LGALS9 PIK3R1 ATP5F1A GP5 PLEK KRAS PRG2 S1PR4 APCS ACADS SELPLG SLC35A4 GMIP GALNT7 SH3BGRL CRAT RPS6 ANXA4 SIGLEC7 HADH PPP4C PGAM5 PSMB6 MAN2B2 H4C1 P4HB SEC13 DGLUCY RAB31 ETFB RPS3 LDHB PRKCB CEACAM6 TK2 FGB LTA4H LST1 VPS11 ETFA APP FGR MACROH2A1 CAND1 PSMD2 GNB4 SLC25A24 CAB39 VPS29 NHLRC3 C1QBP HPX GPI KARS1 ESYT2 PDIA6 PABPC1 TMLHE DBNL IDH2 LIMS1 AIFM1 TST GMFG CD36 TTR SERPING1 H3C15 CAMK2G PDPR LILRA2 NCKAP1L PYGL SLC25A3 PPP1CB RGS19 ASAH1 DOK3 HSD17B4 RAB27A RAB7A LYZ ITGAL CLC TIMP2 SEC31A TPM4 GNAI2 COTL1 ACOX1 FKBP2 NADK2 TPD52L2 OSTF1 HNRNPA3 STOM AP1S2 ARPC2 UNC13D S100A6 A1BG CD101 CFL1 ARHGAP9 ITIH4 ITGB2 LGALS3BP SLC35F6 CPQ TSN MYO1G AP1G1 MMP9 GLUD1 HACL1 KLKB1 TUBA4A ABHD10 SLC44A1 RNASET2 JAML NCF4 IFI35 YWHAB AP1M1 HPSE NIT2 CPT2 SLC15A4 LMNA AGL PLBD1 TCHH CNN2 FAHD2A FUCA2 LXN ENO1 AP2A1 HDHD5 GSTO1 WARS1 MSN PRCP CAMP APOH XRCC5 DNAH10 DLD PECAM1 PLSCR1 DHRS7 CRISP3 HNRNPUL2 POFUT1 F11R HIBADH LILRB1 ELMO2 GDI1 HARS2 IFI30 ANPEP PFN1 GALNS TLR8 MMP25 RALBP1 RACK1 ARL8B ORM1 NAGA SSBP1 DYNC1H1 FCER1G TXN ST6GAL1 FCN1 HNRNPUL1 CPD CYCS APEX1 PPP2R2A KCNAB2 ADAM10 PDE12 ABAT IFITM1 GNB1 ARPC3 CRISPLD2 PITRM1 RAP2B LTB4R SACM1L MYL12A EHHADH NAGK VPS35 ACAT1 HADHA CNPY3 PDIA5 TOR1A KATNAL2 POTEE RASAL3 GNAQ CCT7 ARRB1 ARSB ARPC5 LNPEP FUCA1 EIF4A1 RAB1B RAB5A ENPP4 SPN CST3 CD48 CYBA DARS2 PF4 ANXA3 TALDO1 CLEC5A ARHGAP45 CEACAM8 CD47 G3BP1 LGALS1 PCYOX1L SEMA4D LAMP1 GNG2 PPP1CA TES OGDH ITGB5 CD44 LMNB1 NPEPPS RAB33B EPB41 NT5DC3 WHAMM CHI3L1 PUS1 ELMO1 NADSYN1 ANXA2 SPTBN4 PLCG2 ATP5F1D HK3 TPP2 TMED9 CYBB SIGLEC14 CAPZA1 TARS1 DNM2 EEF1G PGM1 SELL LRG1 TXNDC5 TPI1 SOD2 VCL PA2G4 STX3 SIRPB1 CORO2A MPST YWHAE FGG STXBP2 ADD1 HEXB MVP MOCOS FAH CAPN1 HK1 MPO RGS14 PILRA EIF2S1 AGT PSMA5 KIF5B ARF5 PRPS2 ARL8A LY75 ACSS1 CPNE2 INPP5D IGSF8 HLA-B CD58 AMT CYFIP1 TNFSF13 NCF1 ARPC1B ATP5F1B ACSF2 DEFA3 FDXR CNPY2 TWF2 ATAD3C CORO7 FXN SPPL2A CD63 JUP PPP2R1A POR GZMK ENTPD1 MMP8 GAA STX7 H2BC21 SFN CLTC PRDX3 IDE GRN CDIPT ARRB2 IARS2 CSGALNACT2 SNX1 NAGLU AZU1 GRB2 GSR EMB DYNLL2 PGAM1 FTH1 HSP90AB1 EZR LPCAT2 ADAM8 SPTAN1 CRELD2 ITGAX NAPRT DECR1 MAN2B1 CCT2 SMPDL3A FCGR2A RAB18 FCGR3A PKM GLG1 ATP5F1C B3GNT8 HSP90B1 ARHGEF6 ITGB3 RAB35 ACOT1 GPD2 TGFB1 TAOK3 PCYOX1 SPTBN1 PSMB9 RAC2 VAT1 CHP1 NACA TUBB4B RPL5 CTSZ PPT1 CXCR1 TNFRSF10C ACP2 ITGB1 CD14 TMEM63A LGALS3 LCLAT1 BCAT2 ESYT1 MYO1F CSTB QPCT DGUOK FAHD1 PPP3CA HSPA9 FES TMED10 SORL1 BSG HBD TNFAIP2 ABHD11 DSP NCF2 HSPD1 SIRPA NUCLEOLIN AHSG SERPINA3 APOD DDOST CPNE1 ADPRS ACTR2 LRPPRC MMUT SUCLG2 MCCC2 YIF1B PSMB8 GYS1 PARK7 PDIA3 GUSB DLG1 A2M RSU1 INCENP LILRB3 NCSTN IDH3B IQGAP1 CYFIP2 CHID1 RAP1GAP2 TFAM RAB13 OLFM4 LMAN2 SHKBP1 MDH1 PRKAR2A ACADVL ALPK3 AMBP STXBP3 GCA ATP6V0C PPP2CA HIBCH ACAD9 PSTPIP2 OXSM IDUA HADHB ATP1B3 AMACR PTX3 NUMA1 CFD AP2S1 BST1 SDCBP PSMB2 ANP32E GLIPR2 IGL SPRYD4 FMNL1 ANTXR2 CA4 FBXO6 RTN3 GSTP1 ALDOC UGGT1 CYP4F3 GANAB TAGLN2 MYADM KPRP SYTL1 PSAP CTSS DOCK8 AK3 IDH1 CCDC191 CDC50A SDF2L1 RTN1 C5AR1 SARS2 RAB5C GRHPR ERP29 RAN CYB5R1 PRDX4 PRKAR1A RHOA PTPRJ FYB1 ACTN4 DEFA1 CREG1 IMPDH2 H1-2 CLEC4E PTTG1IP PGLYRP1 PRKCSH H2AC14 GZMA QSOX1 TCIRG1 OAT SNAP23 YWHAH FOLR2 NLN HSPE1 RAB3A HMGB2 STK10 PPM1A CRYZ ERO1A PPIF RAE1 UBE2N ATP11B FGL2 GRK6 CTSH APOA1 FLNC OLR1 RAB3D ANXA5 MBOAT7 PRTN3 ALDOA FKBP1A SLC25A5 ILK ANXA1 BASP1 PCCA HSPA5 DPP3 EIF3L PPP2R5A CFB TOR1AIP1 ATP6V0D1 SERPINB10 NAMPT RHOG ABCA13 SERPINC1 RPS3A PLG TXNIP AP1B1 LRRC25 SERPINB1 EEF1A1 TAP2 ALOX5AP ARG1 FCAR RAP1B PTPN6 CRKL RAP1A RNPEP BTD EPX CD177
Column: pnas.2303867120.sd01.xlsx-Dataset_S1-Unnamed_2

Genes (358): CES1 IDS ATP1A1 FLNA DOCK8 PARP9 LIPA ADGRE5 AKR7A2 SERPINB10 LMAN2 MEIOC EEF2 CFB LTF BST1 PRKCSH C3 GARS1 ANPEP ITGA2B SEMA4B CREG1 ANXA3 A2M HPX TAOK1 CP ALDH3B2 AGA ASAH1 TPP1 SLCO1B1 MPO ORM1 MANBA SIGLEC5 IDUA GZMH ETFA PTPRJ ITGB1 COLGALT1 WDR73 PPM1B PLBD1 FAM78B LILRA3 LOC102724023 ATP2B4 BPI HADHA HSP90B1 VPS13B PRF1 OLFM4 PTTG1IP TENM2 CD200R1 ITGB3 LNPEP ADGRE3 OBSCN CTSB LRP2 ABAT RTN4 CPVL PTPN12 DISP1 HYOU1 ENPP4 QSOX1 GALC ANKRD26 RAB14 PRCP ADA2 ALDH6A1 PLXNC1 FSTL3 RAB1B STT3A FGFR1 QPCT RIBC2 TOR1AIP2 VNN2 TCIRG1 CFP LCN2 MAN2A2 NCSTN FN1 SCAMP2 VSTM1 GRIN1 SERPIND1 CD38 FKBP9 DISC1 EVI2B DNAJC11 ESYT2 PRTN3 H6PD OSTF1 TTC7B CD101 PDK3 NLRP13 VCL MMP9 IL6R CLN5 GLA GLB1 LILRB3 ACSL1 CPT2 LCP1 ITGAL C1RL P2RX4 STK4 CTSD LGMN RNASE2 TNFRSF10D PTPRC F5 IL18R1 ACP2 DPEP2 TFF2 CLTC SQOR ILK CNTRL RTN3 ERO1A FRRS1 CEACAM5 CYBB INHBA GLG1 SORL1 ITGAX PFN1 ABHD10 KDR CTSG AGPS GUSB MAG RABGGTA F2 NAGA ALOX5 CTSS SIRPB1 DYSF CD177 ATP6V1B2 AOAH TLR2 ELANE MAN2B2 KIF20B CTSZ PGD DOCK3 ALCAM LRG1 LRP1 GANAB BTD AGL LILRB1 SHROOM3 FUCA1 MYO18A GZMA RNASE6 UNC13A LAMP1 SOD2 CLDN10 AMPD2 CORO2A GPI PECAM1 CEACAM8 CD47 MSRA DECR1 LILRA6 H2AC25 GAA DLD RORB HLA-DPA1 ARSB CTSC KLKB1 VASP PLD4 GRN LIPN ALG13 SIGLEC14 CDC50A EMB XKR3 ATRN KRT5 LRRC45 SEMA4D IFI30 BCAT2 CD63 DSP FBXO28 UGP2 AZU1 DPP7 CTSL AHSG GNAI2 GAPDH OLR1 FGL2 ADGRF4 NPC2 HP ITGAM SIAE SIRPA TOP1 SLC44A2 CRAT EPX ACP3 ABCA13 HCN1 HADH NMI TCN1 GOT2 PSAP FUCA2 PGLYRP1 VPS13C ITGB2 ATP1A2 SSR2 ADAM10 GGH HEXA CYP4F11 PLAUR SLC44A1 CIRSR PYGL TIMP1 CS SERPINA3 PLD3 BFSP2 SLC17A5 YWHAG NAGLU CTBS DSG1 KRT1 NHLRC3 SGSH ORM2 RET LAMA2 MME PLBD2 MGAM RNASET2 ICAM3 PCYOX1 MSN OSCAR LAMP2 SERPINB1 PRDX3 SND1 TEC CD226 IDH2 ERAP2 CD93 GALNS CRISP3 DNAH6 LSP1 PLAU APOH P3H2 TTN CACNA1A ANKRD30BL SVIL CEACAM1 TES LTB4R VNN1 MDGA1 FPR1 ACO2 AOC1 NIT2 IFNG TGFB1 LAMA1 RBM44 CLSTN3 CLEC4F PTPRT PSMA4 GNAQ CR1 EIPR1 PRSS57 ERAP1 SERPINA1 FOLR3 TF PTPRK FGG MS4A3 SERPINB4 CD14 A1BG CST7 HEXB SPDL1 IGF2R STC1 RNASE3 RHOG M6PR CTSA DAZ3 MYO1B ACOX1 CEACAM6 PPT1 MMP8 GNS ARAP1 APMAP MAN2B1
Column: pnas.2303867120.sd04.xlsx-Dataset_S4-Unnamed_3

Genes (1875): CSF2RA PIK3CD PDCD6 RALGAPA1 GMFG PRDX1 CIBAR2 EPB41 EEF1G CHP1 HMGCL SLK PITPNA ATIC IVD CR1 DDX17 HECTD3 FKBP9 PRKAG1 GZMH DLST CYTH4 CAP1 DEFB136 HSDL2 SELL PPP4C HARS2 INHBA ELF2 VIM AFG2B PMPCB SLC17A5 SIPA1L2 RPIA ECHS1 RSU1 PURA CD44 MICAL1 DYNC1I2 CFP PTPN6 MTMR3 CD226 LITAF GRPEL1 SNRPA ERO1A GNAQ GALC KCTD20 CORO2A POLR2B KDM8 GRK6 EEF1A1 CD177 STAT3 HACL1 HIBADH IGFBP7 CTSH CPT1A SCRN1 LYPD3 RAP1A DSC1 CNPY2 OXSM PREX1 CD38 DSG1 SLC44A1 TENM2 SYNJ1 CD59 SLC2A5 CLEC12A ANP32E EP400 TMLHE ISG15 RPL22 ELOB SH3BGRL HNRNPK BASP1 CD37 DCXR TUBB4A WWP2 HSPA2 PGLS DNAJC3 FBXO28 KPNB1 APEH CTDSP1 IDH3G CSTB STX7 CLTC HIBCH MTHFD1 SH3KBP1 WDR73 HEXB SH3BP1 PCCB HSD17B12 FOLR2 H1-3 SLC35F6 SACM1L GSPT2 ACAA1 PTBP1 ACP1 PI4KA TXNRD1 FDXR HNRNPA2B1 CLIC1 SF3B2 FUCA1 SNAP23 HNRNPH1 ITGA2 ALG13 QDPR USP5 FCN1 HADHB WASHC5 FH TRAPPC1 KRT1 RALGAPA2 SLC25A6 SOD1 RAB35 TTC7B SERPINC1 PTPRT TRPV3 TMBIM1 BRK1 GNPDA1 CYB5R3 SKP1 MYH9 PPBP ARPC3 RAPGEF6 YWHAG RAB3D CD48 AMBP HCN1 SYTL1 SAE1 PDXK ANXA7 ACP5 LILRA6 OTULINL CALM3 NLRP13 IQGAP2 ADGRE2 RAB14 RPS27A MYO18A MBOAT7 FUS TCP1 BRI3 DOCK3 CD33 ERP29 AP2B1 VPS26C TPI1 TNFRSF10C TPP2 H3-4 PRDX6 H1-5 ADA2 DPYSL2 SPN SLC25A3 FLOT2 KRT5 GUSB CD55 ARRDC1 VTA1 TUBB F2 ATP6AP1 FN1 PRKAR2A RHEB FBXW11 RFLNB RAB8B NPTN RP2 IFI30 DTYMK LYZ ACAD9 PILRA SEMA4B ATP5F1B RAB10 FGB PITRM1 SLC27A2 C1orf167 CAPN1 HINT2 CACNA1A SEMA4D ARHGAP17 SYPL1 ARL6IP5 SRGN RABGGTA HPX NAPRT PGAM5 CTSD KYNU FLG2 SOD2 GCDH SERPIND1 SLCO4C1 CD53 RETN ZNF382 UPF1 CRAT A1BG DGLUCY PPM1B NT5C2 GLUD1 MMUT UBASH3B SWAP70 IQGAP1 CLTB FSAF1 ACSL3 EIF5A ARHGAP25 CORO1B ECI1 MIF LAIR2 SH2D3A SNRPD3 RPN2 EIF3B GALNT7 CBR1 FGG B2M MOB1B MGAM2 ALDH3B1 NLN ACSF2 RPLP0 LDHB LTB4R NFAM1 NUMBL CSF3R LRRC45 ALCAM NBEAL2 ADSL H1-2 TOP1 RALA ALOX5AP PARVB KRT10 APOD DCX RALB THBS1 CCT8 PRKAR1A MAG PYGL HSD17B4 RAP1GAP2 ACTBL2 H2AC20 CEMIP2 PNPT1 CHMP6 CST7 DOCK2 TACO1 POLG EIF3L ADGB STXBP2 GPX4 SEMA4A RIDA PKD1L1 ELANE LEPROT PLBD2 TPSAB1 FLNA GALNT1 SARS2 PLAUR LBR RIBC2 OLFM4 PCCA TSPAN14 PPP6C ATP6V0A1 IDH2 PSMB7 TSN PSMB8 ANPEP RPL11 PECAM1 CAND1 MCEE MCEMP1 KLK12 FAHD1 ANXA6 ARFGEF2 MYO1B ESD P4HA1 PRDX3 ALPL UNC13A IDS RPS9 FXN XPO1 SARS1 S100A11 SERPINB3 RARRES2 HINT3 FSTL3 JCAD NADK PRTN3 MACROH2A1 GALNS SPPL2A ATP5PO TFAM TPCN2 CAMK2B PPIF EIF3I RNASE2 RELN ARPC2 RPS16 SSR2 DMAC2L CANT1 MGAT5 MDH1 AUH PTPRE PUM3 TUBA4A M6PR GRK2 DZANK1 GXYLT1 ATP1B3 IL16 DUT DOCK8 GAS7 PRKACA ATP5F1D LILRB2 TMEM43 STING1 RUVBL1 VAMP2 GFOD2 FMNL1 PADI2 CSTA TREM1 SERPINB10 ALDH16A1 JUP HARS1 VASP TXNIP NR1I2 PTPN11 HADH AMACR ACSL4 VPS13C EHHADH PDLIM7 SERPINB1 EIF4A3 TMEM63A ANXA5 RAP2B SPCS3 RUNDC1 CLSTN3 LAMA1 MYDGF PLG SERPINA1 SDCBP VPS26B LYST WDFY1 ANP32B XKR3 PFKL ISOC1 KIF20B PACC1 OGDHL TMEFF1 ENPP4 PCMT1 CYCS LILRA3 SLC25A5 DGUOK GPX1 CEACAM1 CAPZB TADA2B PSAP EPS15L1 PHACTR1 PGLYRP1 KRT2 OLA1 G6PD SERPINA4 ILK DDOST ACSS1 COPE TTLL12 FOLR3 CSK TGFB1 RAB18 PDE12 MYADM OXER1 RHOG CD101 CLN5 MYL12A F11R ATRN CLIC4 DAZ3 EIF4A2 C9 MANBA HMGB3 EIF6 TYMP ELF3 S100A6 AP1B1 ASAP1 PLD4 FBXO6 EML2 LSP1 ADSS2 REL KRT16 PLD1 MDH2 PIK3R1 RPN1 CD200R1 ME2 CRISPLD2 SHMT2 SERPINA6 VNN2 CYB5R1 SAFB ATP11B DNASE1L1 FAM78B GPD1L HSP90AB1 GRIN1 USO1 PLEKHO2 FRRS1 WASF2 DNAJC5 VSTM1 SNX27 PCYOX1L CNPY3 DHTKD1 TWF2 ARSB SERPINB9 LGALS3 CHI3L1 APRT PLOD1 ITGB1 S100P CLEC4E ETFB TPD52L2 NIPSNAP2 SERPINA3 RPS27L GP9 GP1BB DNAJA2 ATP6V1B2 SKAP2 BAHCC1 LILRA5 LILRB1 HFE IDUA ARPC4 RAE1 SLC25A25 PGM1 TMX3 LYN IFI35 LTA4H HSF1 C4B ACLY AHCYL2 CD47 RASA2 SAYSD1 TMX1 BDP1 CNN2 TM9SF3 TRIM21 KRAS GFM1 ABHD11 POGLUT1 S100A12 GNB2 TSPYL6 EXOC3 FNBP1 LONP1 DGKZ SYT11 RPS12 APLP2 CRKL SPNS3 FGL2 CA2 IGSF6 RPS6 FYB1 H2AP BCAP31 SERPINF1 NEK9 ABR HVCN1 F11 RAB1B SLC2A14 MAPK14 KBTBD11 SHMT1 HPSE DARS2 DHCR7 CLDN10 GMIP FOSL1 TST RAB27A RARS1 TLR8 AGA MPDZ SF3B3 SLC16A3 SNTB1 TMEM33 CCDC180 SRSF2 CHMP2A VPS35 KIF5B CLEC4D ENTPD1 TXNDC5 PPP2R2A NSF PSMD2 UBA1 AP2S1 TOR1A TCN1 EVI2B CAPG BKGD A2M NFKBIB QARS1 YES1 IAH1 MEIOC RPS19 LRG1 NOMO2 KRT6B PRKCB CFAP46 H2BC12L CD93 CTBS ADGRF4 PADI4 TLN1 STX4 NLRC4 DCHS2 GGH ADGRE5 RPS7 NAGK BLMH KIF4B RHOF APCS COPS4 NADSYN1 CMPK2 LPCAT3 C19orf38 CALR IBA57 DIP2B ATP6V0C CACNA1G VNN1 TXNDC17 FLNB STC1 PCDHB7 ATP11A HINT1 XPO7 DNAH10 ARPC1A VPS33A CORO1C RAB8A YWHAZ STX3 STK10 DISP1 HSPA5 CXCR1 RO60 CORO1A TNFRSF12A UBR4 ITGB2 RAB27B MTM1 SEC23A ARHGDIA ROCK2 GPR84 PRSS1 BFSP2 COPB1 PSMA5 EPHX1 NDUFV1 IGF2R NLRC5 RPS21 APEX1 GMPPB PLXNC1 LRPAP1 PPP1R18 ITGAX SCML2 PRDX4 F5 CREG1 ATP6V1C1 FES C2CD5 NARS2 KCTD12 MPDU1 TOLLIP PSMB4 ICAM3 CROCC TNFAIP2 SLC12A6 RGS19 ABCA13 ZNF226 STAT5A LPCAT2 HSPD1 SLC16A6 PSMB6 EIPR1 ERP44 KARS1 PLCB3 ACTR3 OSBPL9 CRLF3 HTRA2 NAGA TNPO3 ARPC5L TARS1 PLIN3 MYL6 RNF167 LXN GOT2 HSPA9 TMED2 ECH1 YWHAH ARID4B SPINK5 WARS1 DIAPH1 HLA-A FAM90A20 GARS1 EPS15 ACTR2 BTD ARF3 KMT2D SIAE CDC5L SNX5 DSP HNRNPR DYNLL2 COPB2 ITGA2B BST1 ST6GAL1 TNFAIP6 PUS1 LMNA EPDR1 BANF1 STXBP3 TTN TLR2 HSPB1 PPP3CA SIGLEC9 ELMO1 VCL MVP HLA-DRB4 VPS16 RNF13 LANCL1 PDCD10 VPS11 CASP8 GIT2 LEMD3 ARHGAP27 RPL3 ETHE1 H2BC21 RPL31 PPIB GYS1 PRSS3 PTPRJ CAB39 PSMB3 CD58 ADGRE3 VSIR RPL30 PLCB2 UGGT1 UBA6 PLK4 ARHGAP26 EIF3A HK3 HSP90AA1 ELAC1 PLCH1 NSD1 GPATCH8 ARL6IP1 MGST2 FBXO45 STAT1 ACADM SSR3 ACTN4 HPRT1 CARS2 GNA13 SUCLG1 AK2 KIF5A HLA-E NAIP PLAC8 CLC ADAM8 AGTRAP DDB1 GET3 PDE4DIP GPD2 LRFN1 MPO OLR1 CYBB HNRNPA3 SHROOM3 PTPN12 S100A8 USP9X CHPF RAB7A TREML2 RASA3 DNMBP CDK5RAP2 SUCLA2 P2RX4 GNB4 OPA1 C8orf82 YWHAE HSPA1B PARK7 AP2A2 RTCA CBR4 ENO1 KRT17 ACADS GLIPR2 MYO5B GALNT2 GZMK RAB13 CYFIP2 PDCD6IP CD300A ERBIN ITIH1 KRT14 PRKCSH DPP7 ARL8B SPDL1 CEACAM5 GDI1 CKAP4 SIPA1 COTL1 METTL9 CS HEXA NUCB2 YWHAB MCTS1 PKM QSOX1 SEC31A NME2 GANAB EOGT NARS1 GNAI2 KRT6A LAMA2 CPNE3 OXCT1 IGLL5 VEGFA OBSCN NCKAP1L RNH1 DARS1 MAN2B2 PDIA4 GNB1 SIRPB1 PSTPIP1 ALAD XRCC6 HECW1 RAB11B SRC TPM4 DYSF CD36 GAPDH H1-0 FPR2 FLNC DPYD PSMA1 IFT122 FLII GRHPR AP1S2 CDC42 PPP1CC UBA7 PGAM1 PCBD2 PLEC PRR7 RBM44 DYNC1H1 FERMT3 GP1BA LGALS9C HNRNPUL2 MCCC2 PRG2 IFITM3 MMP12 ELFN1 AOAH PDIA3 CNP HAGH CRELD2 FPR1 EMB KYAT3 ACTG1 ARHGAP4 ARF6 CPOX KCNAB2 CLU ARG1 RASAL3 LARS2 SPTBN1 DCTN1 AHCYL1 EPRS1 HSPA8 PARP9 CDA TSEN54 ATP6V1A DLG1 NAP1L1 CARMIL2 DCD VPS26A F13A1 HADHA ALB BPNT1 PGM2 XPNPEP1 ARHGAP9 GSTP1 PSMB10 SPTAN1 PSMA4 XYLT1 STXBP5 LIPA VDAC1 EIF2S3 TAGLN2 ACSL1 ACOT9 S100A7 CCT2 TBC1D10C TNFAIP8 FTH1 FTL NRXN3 STK26 ATP1A2 EHD1 WAS APOA1 PLBD1 NIF3L1 CLPP GNG2 CFD CTPS2 PF4 TUFM EXOC2 CORO7 ATP2B4 STOM D2HGDH NFKB1 CFB TRAPPC5 TRAPPC6B PRPSAP1 ALDOC ANXA1 SEPTIN7 DPEP2 SDF2 SEPTIN4 MRRF TALDO1 C1QBP P4HB PPP2R5A OGDH AGT GC HYOU1 ACTB ARHGEF6 POR RIPOR2 CNTRL EPHB6 HSD17B10 PDIA6 FCGR2C POGLUT3 MT-CO2 CASP3 METAP2 ATL3 B3GNT2 ADISSP SORL1 ITGB3 TIMP1 ACTA1 ACAP2 SCP2 PYCARD HMGB1 DNAJB11 GSN RASSF2 IL6R GLOD4 HBB DNAH11 CPQ AKAP13 NIT2 RNASE6 SSR4 KDR RAB5C ARSA EIF2S3B DNAH6 CCT7 PDPR RNMT BCL2L11 GAA RMDN1 NMI GP5 CYP4F11 NPEPPS PABPC1 GNG10 SH3BGRL3 GZMA CA4 SNX11 ALDH1L2 NT5DC3 ADPRS C1RL NAV1 PSMB9 TNIK ELMO2 SERPINB2 ESYT1 LIMS1 S100A4 FFAR2 ASH1L FDPS TFF2 SNX1 DOCK5 ACAP1 LGMN RORB NMT2 IQSEC1 MAN2A2 IMPDH1 NADK2 ACOX1 COPA AMPD3 AARS1 KRT78 LMF2 ALDH6A1 EXOC1 ACTR1A TNFSF13 GOT1 ERLIN2 PDHB APMAP SEPTIN6 MEGF9 FAT4 SELENOF BIN2 STRC STIP1 DEFA3 FAHD2A CPD RALBP1 ASAH1 CRYZL1 MMP8 DEFA4 TXN DYRK4 AP2A1 P3H2 ACP6 LDHA VAT1 FRS3 SULF2 PICALM LYPLAL1 LMAN2 RPL12 LCN2 PRF1 ISOC2 AP2M1 KIF7 LRRCC1 WBP2 GYG1 GSTO1 EPX CD300LF PDIA5 G3BP1 MGAM SUCLG2 GNS KRT9 SSRP1 LGALS1 LCP1 SH2D3C DBNL IDH3B QPCT PFN1 GOLGA7 PECR ARHGDIB SIGLEC14 GLA FCGR3B TSPAN3 DDX6 AIMP1 ITGAL PACSIN2 HNRNPD FCER1G NQO2 MAPK3 DNM2 PSMA6 MUCL1 TPO PSMD3 LRRC57 CLTA AZGP1 GLB1 RAC2 WDR44 KIAA0825 ATP1A1 GLG1 SQOR NHLRC3 NCSTN MARK2 ITIH4 POFUT1 DNA2 PRKAA1 TCIRG1 NIBAN1 MMP25 ORM1 PIP4K2A BTN2A1 UGP2 SEC11A GUCY2F NAGLU CNDP2 H2BC18 FASN LILRB3 ATP2A3 RAB32 RPA1 EZR PSMA3 AOC1 CTSZ LILRA2 HLA-DPA1 HK2 HDHD3 RAB21 ACTN1 TMED9 EEF2 TMEM109 KLKB1 ANKRD22 FIBP GRN TPM3 MAP2 HLA-C DISC1 VCP GNAS ATP5F1A SBNO2 MAP4K4 LRP1 GSR CTSA MMP9 PRSS57 ARPC1B TNFRSF10D PMPCA RER1 GNG5 P2RY13 CCT3 NCOR2 RBBP6 CELSR1 LYPLA1 AKR7A2 PRDX5 HLA-DRB5 ABCA5 IDE CANX FAH ANO1 HCK ACOT13 EEF1A2 PARVG EIF4A1 SEPTIN9 OAT SLC35A4 SRSF1 HK1 RAN LMNB1 PTPRC VAV1 IL18R1 RAB1A MGAT1 APP CCT6A FBH1 SLC25A24 UBE2D3 UBA52 RAB31 NCF1 UNC13D MYO1G DNAJC13 ACSF3 CYSTM1 MLEC CCT5 BTK UBA2 PGD ABHD10 LASP1 ARF5 VPS29 SYNGR2 SRGAP2 VPS13B APOA2 COQ8A PEX11B AMPD2 ERAP2 AKR1A1 SCPEP1 H2AZ2 IFNG PYGB PPA2 SLC3A2 CD9 STT3A HMGB2 TTR RNPEP AP1M1 XRCC5 APBB1IP CYTH1 PLP2 CTSB RNASE3 CST3 GSS PSMD7 ARHGEF1 B3GLCT PZP PPP1CA PPP2CA CDC50A H3-7 CTSL PRPS1 AHSG EIF3E PKN1 ADD3 PLSCR1 ANTXR2 TRAPPC4 IMPDH2 CTSG TUBA1B ARCN1 MDGA1 ATP6V0D1 LRRC25 HSD17B11 SOS2 SCARB2 BCKDHA ARRB2 GPX3 FCAR LIPN RAB2A VCAN ATP5F1C H2AC25 PSME1 GCA NRAS ALDH1A3 ZYX H4C1 ALDOA PSMA7 SIGLEC5 HSD17B8 CD63 ARHGAP1 SYK SSBP1 ALDH2 RPSA SCAMP2 MAPRE1 TAOK3 ADH5 ACTR1B RAB11FIP1 DCDC1 ESYT2 EIF3F STEAP4 RAP1B CFL1 ANKRD30BL CXCR2 DEFA1 PSTPIP2 CEACAM8 CCT4 CAMK2G MAPK1 UFD1 ACOX3 MSN POTEE PFAS VPS4A TOR1AIP2 CCDC191 AHCY CAPZA2 PPIA RTN4 ATG7 PLEK RHOB PGK1 NHERF1 CAPNS1 BROX RAB24 MPST DLD PTPRK FCGR3A TEC HP ANXA4 GBA1 DECR1 CFH MESD ITGB4 SLC15A4 CSGALNACT2 ARHGEF7 SERPINB6 PRDX2 CES1 PLAU GPI ICAM1 STX11 TF ADD1 OSTF1 CAMP ZFHX3 SERPING1 SPRYD4 ALDH3A2 LAMP2 ANKMY1 TPP1 AGPS IDH3A ALDH3B2 ALG1 GM2A AKAP9 MARCKS TAPBP MYH14 B4GALT1 CPNE1 IARS2 ELOC CYP4F3 PTPRA HIP1 SPEG CD46 PEBP1 DCAF8L2 SLC2A3 HNRNPCL3 PTX3 MNDA TIMP2 COL2A1 S100A10 FGA DLAT LMAN1 NIPSNAP3A RPS18 RPS4X TAOK1 PLCD1 TBXAS1 HTATIP2 COPG1 ARL8A SDF2L1 CEACAM6 CHID1 TMOD3 CLEC4F NDUFV2 SIRPA RPS15A KRT79 PRCP ACOT2 AIFM1 PSMB1 ANXA11 FABP5 TXNRD2 IMPA1 HBD ACE CPPED1 CDIPT SELP RDX ACADSB MEMO1 TUBB4B CAT RAB33B ADPGK SCAF8 IARS1 LRPPRC PCBP1 FCHO1 SND1 ARRB1 GBE1 COLGALT1 TKT ANKRD26 SVIL ARPC5 INPP5D OAS2 AMT PA2G4 SLC44A2 EIF5AL1 CELA3A PTK2B HSPE1 ITIH2 APOH ALDH4A1 PDK3 TAP1 DIABLO UBE2NL LRCH4 TSPO RTN3 RAC1 PDHA1 HSPA4 HLA-B EIF2S1 CGAS DERA PPP1CB RPS25 ACP3 VTN ACP2 COX7A2 DOCK9 ANKFY1 NAXE MIX23 INS MS4A3 NIT1 RECQL5 LGALSL SEC24C SEC13 RGS14 DNAH9 RPL5 RNASET2 SELPLG LPCAT1 VDAC2 DEF6 TIMM8A SERPINB4 CD14 LAP3 RPS3 TMEM205 FUCA2 KPRP SDHA STK4 MME TRAPPC11 CYRIB PCK2 NCF2 EEPD1 SPCS2 STIM1 DNAJA1 CP HSP90B1 SDHB ACAT1 PSMA2 TNPO1 GSTK1 FKBP2 TOR1AIP1 C5AR1 AP1G2 MTMR9 TXNDC12 UCHL3 CYBA SFN HM13 EFHD2 CPVL SIGLEC7 LOC102724023 MS4A14 ETFA GDI2 YWHAQ MDC1 JAML PRKCD MAN2B1 ARHGAP45 SNRPD1 CLEC5A DCAF6 UQCRC1 PPP2R1A KNG1 LUZP1 NUCLEOLIN CRISP3 VKORC1 CEP170 MOGS SMARCA2 PDP1 FKBP1A CYFIP1 TMED10 SRI AK3 PTTG1IP SUMF2 PLD3 CFAP43 IMMT MLYCD RAB4B FGR RET NUCB1 GFOD1 B3GNT8 WDR36 PAK1 ITGAM IL17RA NPC2 SLC75A1 CEP55 ORM2 PNP CIRSR LRP2 ACAA2 AFM GNAI3 NUDT19 GGT1 SLCO1B1 RACK1 ROCK1 MYO1F WDR1 CTSS FGFR1 LGALS3BP ZNF512B NKG7 PPT1 SCCPDH ARAP1 H6PD TES VPS25 MSRA CPNE2 NAMPT IDH1 TSFM SRPRB EML4 RAB5B PREB TM9SF2 CBL SHKBP1 RPS6KA3 S1PR4 SUN2 RAD21 ERAP1 EEF1E1 NXPE2 AAK1 RPS3A LNPEP ALDH9A1 PTAFR ANXA3 FLOT1 DOCK11 UBAC1 ISLR HRNR NCF4 BPI LST1 BCAT2 MYH8 ACADVL ARHGAP30 CRYZ RBP4 AGL PLCG2 DPP3 EHD4 AP1G1 HNRNPUL1 RHOA ACAD8 C3 ARL3 CHIT1 PSMB2 ACO2 ALOX5 DHRS7 XRCC1 LGALS7 ADGRG3 S100A9 RPS10 ATP8A1 HDHD5 ACTN2 ANXA2 DNASE2 RANBP2 CAPZA1 LTF TK2 LIPE AZU1 GRB2 FCGR2A PCYOX1 CTSC RAB6A SUB1 LY75 ABAT NAPA STK25 PCNT TAP2 NACA BSG RPL10A PRPS2 ABI1 POLDIP2 MAPKAPK3 MANF ME3 PRG3 PIK3R4 REEP5 ST13 DDAH2 SGSH EIF3CL ADAM10 IRAG2 CPT2 PDIK1L FCGRT TRAPPC3 LAMP1 OSCAR
Column: pnas.2303867120.sd05.xlsx-Dataset_S5-Unnamed_3

Genes (1076): SETX NUDC SKI OSBPL2 PLS1 KIF1B RNASET2 NOL7 MTA2 PDLIM5 CPNE1 RFC5 CEACAM1 ABHD5 DOP1B LYPLA2 SASH1 RSBN1 ARHGEF6 UBR5 FAF1 KRT10 KCTD9 DOCK10 PPP6R2 IGF2R TMEM80 SWAP70 ATM MGST3 ANKRD13A CHP1 FGF3 HDAC1 PLOD1 SMARCE1 ARHGAP17 NEDD4 STAU2 RPL9 CPNE3 MFAP1 DYNC1H1 SORT1 PLCH2 RPL37A XPO4 CAMSAP2 ACAT2 HYOU1 SLAIN2 UNC79 NRF1 ACTBL2 MROH1 PHAX PPP1R10 HADH SCYL2 SMC4 SP100 EMD SRP54 HYDIN ZFR IRF5 COIL RMDN1 PSMD8 ACAP2 TEX10 SH3KBP1 ACY1 KPNA4 TNRC6A MRPL44 PPP4R3A DSP DAZAP1 TYMP GGH COPG2 MPO ERLIN1 MYO1F PTPA PSMB10 FLG2 TKT MGA RAB1B SLMAP OSBPL9 MARK3 TPP1 IDI1 IDH1 PPP1R21 CPQ CHORDC1 FDFT1 RAPGEF6 SEL1L RHEB MAP3K4 ELANE CLPB SYTL1 UGP2 TLN1 CASP8 SYNE1 TARS1 CBL EP400 RB1 LAMP2 UPF2 ALDH3B1 SNTB2 ITGB1 ZFYVE19 ITGAL PCBP3 COPB1 PCYOX1 AIMP2 IRAK3 USP14 PRCP DGKG RP2 LIG3 ADGRE3 COMMD7 EIF2S3 VPS13C GPCPD1 SIGLEC5 FGD4 HACL2 NHSL2 EMSY PRKD3 HOXA13 TMEM179B DDB1 RPRD1B ACTR1A RALY SYNJ2BP DDX46 RANBP2 XPO1 IL17RC CTSG SMU1 PGM2L1 SUCLA2 PABPC3 SNAP91 SETDB1 SEPTIN9 MIA3 RIF1 PARP14 HNRNPL MYH9 PPP2R1B FAM193B AGAP2 CORO2A HNRNPK SCAMP1 NBN ADAM10 ARHGEF2 PPP1R9B UBA3 KPNA2 PRKDC ZNF532 HP MT-ND4 ZNF384 TOMM70 LYPLA1 KLHL32 CLEC16A CLIP1 PTPRC GNS ATAD3B XRN2 KLHL22 IL1RAP TCN1 SVIL ACBD3 CPSF3 KDM3B PARP1 CRAT USP24 NUP188 PGM2 NUP214 NFRKB SYNJ1 POGZ PHACTR2 EMB VAPA CASP1 EPX ZNF185 ELMO2 TOR1AIP1 STAT3 UBR4 ITCH PYGL NIPBL RACGAP1 TRAPPC8 CIRBP SUCLG2 HDAC4 MTR LRPAP1 NCAPG NLRC4 THUMPD1 GAPVD1 KPNA1 HRNR WDR37 TLE3 ITGAM ACADS DYM NAP1L4 NAPG LEMD3 APAF1 SPG21 H2AZ1 MRPL16 FAM111A IPO4 GOLGA5 TBC1D5 WBP2 B4GALT1 PHGDH SRRM2 DPP7 LILRA2 ADGRE5 CD63 SMARCB1 RNF167 MRPL3 RXRB SSRP1 CD200R1L SPTBN1 PIGS ECH1 ITGA2B OSCAR TMC6 ETF1 MYCBP2 PTGER2 EIF2B4 VMA12 NUP93 SEC24C FCN1 AKAP13 SLC3A2 CRYZL1 RNASE2 TAP1 SKIC3 INTS12 LRBA PLEK CR1 DNM2 VPS4B ACAA1 MAP1S RAB9B VPS4A MAPKAPK3 NAA50 CHD4 WDR3 ADA2 NUP50 LIPE THOC2 HPX MAN1C1 HNRNPU UBE4B TRIM33 ACP2 PIP4K2A ARMH3 CEACAM8 UBA7 CCDC6 ARMC10 ARPC5L LPGAT1 PI4KA ILF3 INTS4 NPEPPS NUP205 TMED9 NEK9 SRPRA RPA1 ADRA1B ERO1A SCAF11 ACAT1 RTRAF RPL4 SAFB HPF1 EHHADH COPA CDKN2AIP GRN APPL1 ARID1A ECPAS CERT1 XPO5 XRCC5 RNASE3 MSH2 TRIM71 PRKCSH BDH2 MACF1 FLNA SORL1 TRIM28 HBS1L COPZ1 RIPOR2 WIPF1 TRNT1 NCLN DYNC1LI1 RAPGEF2 ANPEP PRRC2C ATP13A1 ASAP1 PPP4R2 LTA4H STT3B GSK3A FHL3 ACSL5 SAMD9L UBA6 SEC24B MMP9 RPL35A ZC3HAV1 PARK7 ALDH7A1 HSPA4 CTSD MED4 NUP62 C2CD2L DDX1 PPP1R12B GSS BAG6 MDC1 MNDA PUM1 GAA GM2A RCOR1 NCF2 CYBB LMNB1 NAV1 HTRA2 DNAJC13 LDHB PIK3CD ERCC6L WDR44 NUDT3 GALE LGALS9 TTPAL EML3 TBXAS1 CRK OPA1 CEACAM6 LILRA3 SAMD9 VIRMA PCBP2 PTPN11 TDRD7 MKI67 UGDH WASHC4 MAP2K3 IGBP1 RCC1 ARHGEF11 DENND1A NUP210 FGG PRSS57 BABAM1 SIRPB1 TRAPPC11 MTMR6 MTOR WNK1 BST1 HEATR5B DLG1 GPRC5C KPNA6 SLC12A6 H6PD ELOVL1 PCM1 OLFM4 CLINT1 TNRC6B AGTPBP1 ANXA2 PRPF8 CCDC22 MARS1 KDM1A NOMO2 ARNT RFC1 CRELD2 ITPR3 PPP1R12A PDS5A CAPN2 IMPACT DDX19B FH ARPC5 ADGRG3 PDXDC1 HEATR1 HDGF ZNRF2 KCNAB2 SERPINB1 ATP8A1 CLN3 SKIC2 ADAMTSL2 ACAA2 ATP6V0A2 OSBP SLFN13 VDAC3 YBX3 ADK PACSIN2 FGD3 EIF4B PARP10 UGGT1 LYST PDCD11 MYO9B SNTB1 VAC14 NCSTN PXK NUP98 RBBP7 PABPC1 SNRPA1 MGAT2 LNPK ITPRID2 TOM1 ANAPC4 NCKAP1L VSIR PIN1 NOP58 ACSF3 MYO1G TPM3 PPT1 SQOR PPIA ENPP4 SPPL2A NSUN5 BSG ORM1 GPI DNM1L ELF1 ARL6IP6 IDH2 SPAG9 NUP155 ACOT11 BCORL1 ANKS1A SMCHD1 EML4 RPS6 DNAJA2 SPOCK2 GAK TUBGCP3 CACNA1C PELP1 RANBP3 ETV6 SUN2 PSMB9 RAB13 RCL1 PIK3AP1 HK1 AFM HSPD1 SPEN PITPNB TMC1 GTF2I GAB2 WASHC2C TUFM TPR WDR1 CRYBG1 CNN2 MANBA CCAR2 DPYD IARS2 MAN2B2 ATP1A1 TCOF1 AIFM1 CCAR1 PLCB2 TBC1D9B QSOX1 GCN1 MAN2C1 SBNO1 NHLRC3 NOP9 KCNN2 ARHGAP30 PLD1 HSD17B4 TSC22D4 HNRNPD KIF5B UCHL5 EGR2 MMP8 ARSB CFAP20 CNDP2 FLNB MDN1 CD44 RAB5C PACS1 ZC3H14 TGOLN2 LILRA6 APMAP IPO5 ADAM8 SPTY2D1 LCN2 HK3 TOR1A TCEA1 COPG1 STIM1 GOLGA3 NFKB1 ARFGAP2 EPHX1 UBE2D3 MRE11 NUB1 ATRN SH3GLB2 NACA LY75 SKAP2 INSR PPIB TMOD3 SOD2 ZYG11B HLA-C SRPK1 NNT CEMIP2 PPFIA1 IL4R LSP1 PSIP1 COQ9 PLP2 TRIP4 ITPR2 TRAPPC9 MTHFD1 KRT5 RBMS1 MPG VPS35L CXXC4 TMEM170A SERPINA1 MTDH NUP58 SLK BID HNRNPC HNRNPH1 WDFY3 MOSPD2 IL16 ARFGAP1 KIAA0513 CTBS MSC GUSB UTRN DLAT CYFIP2 ARID1B GART CPSF7 INPP5D BARD1 NBEAL2 EEA1 TMEM181 SYNE2 ATP1B3 HDAC2 DCTN3 EIF2S2 CD93 DHX9 SORD THG1L DYRK1B DYRK1A NUP88 HSPH1 SSR2 SMARCC2 HNRNPAB CSRP1 UNC45A PRPS1 ABCD3 IARS1 POFUT1 SEH1L SNRNP40 SIGLEC14 SEC16A ELFN1 ACOX1 KCTD19 RPS7 FAM114A2 ELOC RBMXL3 RCOR3 MEN1 WAPL EFTUD2 IPO8 PANK2 PPIP5K2 EIF3D TMPO TBL1X TRIP12 LAMP1 M6PR ACOT2 GIT2 GBE1 AMPD3 CLASP1 ARID3A SMC1A PRTN3 RPS6KA3 TMEM123 FOXJ2 LMAN2 PREX1 ACACB DDX20 PRPF38B PIP4P2 PTPRJ TOX4 LNPEP KIF2A PADI4 CORO7 ABCE1 NPTN VNN1 ACTR1B RALGAPA2 SND1 BCCIP DNAJB11 SCAF4 TLE4 HCFC1 EIF3A HADHA ERC1 KRT9 KDM6A RECQL ATXN2 ARL8B POLR2A KRT1 FCHO2 PHKB TIAL1 CAMK2G NBAS CD68 MTUS1 PAK2 RNF213 LPCAT2 SH3GLB1 KTN1 THRAP3 PPP4R1 PRG2 ANAPC1 ARHGAP15 SIN3A TOMM40 VIM TOR1B GLB1 MX2 WDR7 DHRS7B NCOA5 RBM12B MAP2K1 ANKFY1 ACO1 FUS EEF1A1 GIGYF2 CSNK2B RTN3 VCL PLAA PHF12 PRDX6 TKFC TAPBP SSR1 IWS1 RBM25 PELO AHSA1 CDC50A CUX1 WASHC2A HELZ2 KAT6B KIF13B RRBP1 MTMR3 DIAPH2 NUP153 GRIPAP1 NUP133 CTSZ LONP1 METTL9 INTS3 PTPN12 PLCG2 GPAA1 RAB32 XRCC1 IRAG2 BIRC6 GBF1 BOD1L1 TMEM245 WDR11 FITM2 SMARCA2 PICALM EP300 SELPLG CTSS TAP2 AFG2A ABCF1 FNTA SH3D19 FADD DBR1 MSH6 PIWIL2 SPTAN1 PRPF31 EXOSC7 PTPN1 MED1 NDUFS2 MPP1 AAK1 AUNIP UBQLN2 STMN1 FRYL LTF CLTC PSMC4 TPP2 GTF3C3 PBRM1 PFN1 STK10 SYMPK CNOT1 NADK2 MIA2 ATP6V0A1 INPP1 TMEM63A DDX5 OLA1 AZU1 FLVCR1 AP2B1 PPWD1 SMARCA4 SLC17A5 ALDH16A1 FGR PGLYRP1 MAN2B1 DENND1C IQGAP1 ARHGAP45 CST7 COMMD1 WDR91 ANKRD31 RAC2 RNH1 ASAH1 LRCH4 FYB1 TBC1D15 PPP2R1A NKRF RSF1 NRDC CS UBE2D2 USP15 SH3BGRL ITGB2 KIF4A STRBP FYCO1 ATP6V1A NPLOC4 PRKD2 CNOT3 TUBAL3 PLBD1 EIF3E MEGF9 HSP90B1 GLG1 AGPS PLXNC1 USP9X ATIC RBM26 DICER1 NAV3 CDV3 CHMP4A IKBKB MED23 TOLLIP CDC42EP3 EPN1 IFI30 PSD4 SEPTIN6 EPS15L1 AP2M1 IKZF1 POLA1 IFT27 CWC15 GATAD2A SH2D3C AGL PHC2 TMC8 ALG2 PRPF4 EXOC8 NPC2 ACSL1 VPS36 ERLIN2 DMXL2 FKBP15 FAM120A COPE HSPA1B HM13 RAP1GDS1 CTNNBL1 BANP SUPT16H PRUNE2 PRKRA RBM28 MYO18A USO1 DCAF11 NUMA1 RUFY1 HTT C19orf38 GALNT2 PSME1 SLC7A1 RALGAPB TRRAP ANKRD44 PECAM1 HP1BP3 EPRS1 PPM1F PIK3R1 ACTN4 VPS13A EMC10 ARRB2 CAD ST13 ARSA ATP6V1B2 NOMO1 CREBBP GAPDH FCAR AP1B1 MARCKS UBAP2L GPATCH8 WTAP ASNS ATXN3 PSAP ORC5 BPGM RTN4 DTYMK IQGAP2 STRADA CAPN1 RPN1 DPYSL2 ABCA13 LCP1 RPRD2 PSMA4 NOLC1 NCOR1 RHOG DCPS PPM1G ANP32E DCTN2 PHIP MGAM CREG1 RRM1 ACO2 SLAMF7 SARS1 VPS37B SETD3 NADSYN1 SRF MTCH2 DOCK8 STT3A KIF13A DHX16 GLYR1 HNRNPUL2 GARS1 AGA H2AZ2 RBM15 ATRX TIA1 IFI16 VDAC1 ZZEF1 PARVG LGALSL CAT RTF1 ZDHHC13 INAFM2 NACC1 ACSS1 SAP30BP PPM1B EDC4 CTSC SMARCA5 LETM1 AMPD2 SNW1 MORC3 ZNF638 NCK2
Column: pnas.2303867120.sd06.xlsx-Dataset_S6-Unnamed_3

Paper: PMC10483621
